Paper: PMC3315350
Source: Rummagene, which extracts columns of genes from supplementary tables. Genes are given as human symbols even where the study used another organism, and not in the table's order.

Column: v1.xml-APPENDIX-Gene_Alias
Genes (9): PTGS2, DBH, ADRA1B, SLC6A2, TRPV1, ADRA1A, TRPA1, MAOA, ADRA1D
